Source: Rummagene, which extracts columns of genes from supplementary tables. Genes are given as human symbols even where the study used another organism, and not in the table's order.

Genes (10): AEBP2, SUZ12, EPOP, EED, ELOC, MTF2, ELOB, JARID2, PHF19, PHF1
Column: 41467_2025_68280_MOESM8_ESM.xlsx-Figure_S4-Unnamed_1

Paper: PMC12901234
